Source: Rummagene, which extracts columns of genes from supplementary tables. Genes are given as human symbols even where the study used another organism, and not in the table's order.

Genes (279): ABCG2, ADAMTS15, ADAMTS4, ADAMTS9, ADORA3, ALOX5, ALOX5AP, ANKRD2, ANKRD29, ANOS1, ANPEP, ANTXR1, AOX1, APLNR, AQP3, AQP4, AREG, ARG2, ARRDC3, ARRDC4, ASB14, ASPN, ATP1B3, ATRNL1, BCL6, BEX1, BLM, BTN3A1, C10orf71, C16orf89, C1QB, C1QTNF1, C1QTNF7, C1orf105, C1orf162, C3, C6, CCDC3, CCDC80, CCL2, CCL5, CCR1, CD14, CD163, CD24, CD38, CD53, CFAP263, CGNL1, CHDH, CHI3L1, CHL1, CHRDL1, CHRDL2, CNN1, COL14A1, CPM, CPXM2, CREB5, CRISPLD1, CRISPLD2, CRYM, CSDC2, CTSC, CTSK, CXCL10, CXCL14, CYP4B1, CYP4Z1, DDX3Y, DIO2, DOK5, DPT, DSC1, ECM2, EDA2R, EDIL3, EDNRB, EGR1, EIF1AY, ENAM, EPHX2, ETNK2, ETNPPL, F13A1, FAP, FBXO40, FCER1G, FCGBP, FCGR1A, FCN3, FGF1, FGF14, FKBP5, FMO4, FMOD, FNDC1, FPR1, FREM1, FRZB, FURIN, FZD7, GALNT15, GARNL3, GATM, GFPT2, GGT5, GLT8D2, GNMT, GPR4, GPSM2, GSTM5, GUCA1C, HAPLN1, HAS2, HBA1, HBA2, HBB, HERC6, HLA-DQA1, HMGCS2, HMGN2, HMOX2, HOPX, HSPA2, IFI30, IFI44L, IFIT2, IGSF10, IL18R1, IL1R1, IL1R2, IL33R, INSYN1, ISLR, ITGA5, ITGBL1, ITIH5, KCNN3, KDM5D, KIAA0040, KLHL13, KLHL41, KLRK1, LAD1, LAPTM5, LCN6, LIPH, LMCD1, LRRC10, LRRC17, LTBP2, LUM, LYVE1, MAPK10, MATN2, MEDAG, MFAP4, MGST1, MID1IP1, MME, MNS1, MOXD1, MPP3, MRC1, MSS51, MT1A, MT1M, MT1X, MXRA5, MYH10, MYH6, MYOC, MYOT, NALF2, NAP1L3, NEB, NPPA, NPR3, NPTX2, NREP, NRK, NT5DC2, NT5E, NTM, NUDT7, OGDHL, OGN, OLFML1, OMD, OSMR, P2RX5, PDE1A, PDE5A, PHLDA1, PI15, PI16, PIK3IP1, PLA2G2A, PLCE1, PLEKHH2, PLIN2, PLP2, PLTP, PNP, PODN, POSTN, PROM1, PTN, PTX3, RARRES1, RASL11B, RGS4, RNASE2, RPS4Y1, RSAD2, RXRG, S100A8, S100A9, S1PR3, SACK1B, SAMD12, SAMD9L, SCGN, SCN2B, SCUBE2, SDSL, SEMA4B, SERPINA3, SERPINB8, SERPINE1, SESN3, SFRP1, SFRP4, SGPP2, SH3PXD2B, SHISA3, SIGLEC9, SLC11A1, SLC16A9, SLC27A6, SLC2A1, SLC36A4, SLC6A1, SLC7A1, SLCO2A1, SLCO4A1, SLN, SMOC2, SNCA, SPP1, ST6GALNAC3, STAT3, STAT4, SULF1, SVEP1, TEAD4, TENT5B, THBS1, THBS4, TIMP1, TIMP4, TLL2, TLR2, TMEM71, TMT1B, TNC, TNNT1, TUBA1C, TUBA3D, TUBA3E, UCHL1, USP9Y, UTY, VSIG4, WNK3, XRCC4, ZMAT1, ZNF676
Column: Datasheet1.xlsx-diff_gene-id; Datasheet1.xlsx-diff_expression-id

Paper: PMC12034685
